Gene lists read by software from the paper's tables and supplementary files (Rummagene). Names were converted to human gene symbols, whatever the organism studied; row order is not kept.

Genes (7): ALCAM, CD34, CD44, ITGB1, NT5E, PTPRC, THY1
Column: ijmm-43-03-1395.nxml--Surface_marker
Caption: Biosciences, Becton, Dickinson and Company; the details of all the antibodies are described in **Table I**  Phenotype characteristics of bone marrow-mesen-chymal stem cellsCD29CD34CD44CD45CD73CD90CD105CD166

Paper: PMC6365084
